Gene lists read by software from the paper's tables and supplementary files (Rummagene). Names were converted to human gene symbols, whatever the organism studied; row order is not kept.

Genes (5): BMP4, FGF10, LEF1, NRG3, TBX3
Column: biology-14-00106.nxml-Table_2-Gene

Paper: PMC11851419
